Paper: PMC7178214
Gene lists read by software from the paper's tables and supplementary files (Rummagene). Names were converted to human gene symbols, whatever the organism studied; row order is not kept.

Column: bsr-40-bsr20193185.nxml--Gene
Caption: analysis (correlated P < 0.05 of genes from the discovery stage; Figure 2A and **Table 2**)  Identification of BMD-associated risk genes from multiple omics datasetsMSRABLKACP2EPB41L2ACSS2ZFP57MARK3FDFT1PPP1CBSPTBN1AMTMPHOSPH9CPT1AXBP1CLDN23H1F0SSH2LACTB2VNN3DGKQLAMB2TRIOBPTPCN2BAG5MRPL21CTSBNME4TRIP11PIGNATXN3ST7LWARS2CLMNCKBUBE2E3CIB1
Genes (35): ST7L, CPT1A, TPCN2, MPHOSPH9, CTSB, SPTBN1, BLK, PIGN, LACTB2, DGKQ, H1-0, SSH2, ATXN3, CLDN23, MRPL21, FDFT1, ACP2, WARS2, MSRA, LAMB2, CKB, NME4, XBP1, CLMN, UBE2E3, MARK3, ZFP57, TRIOBP, ACSS2, CIB1, EPB41L2, AMT, TRIP11, PPP1CB, BAG5
